Paper: PMC4591128
Gene lists read by software from the paper's tables and supplementary files (Rummagene). Names were converted to human gene symbols, whatever the organism studied; row order is not kept.

Column: ppat.1005168.s008.xlsx-Sheet1-Unnamed_2
Caption: and a list of 1937 unique Ensembl IDs associated with upregulated genes was generated (**S6 Table**)  Differentially expressed genes used for GOrilla analysis.(XLSX)  Click here for additional data file
Genes (1825): PDXDC1, RAB7A, ARHGAP17, H3C10, PPP4R3A, ARHGEF11, PKP1, MLEC, UGP2, GPATCH8, IFIT3, EPS8L3, AMD1, P4HA1, GPR132, NCOR1, CSNK1G2, TAX1BP3, EIF4B, GRK2, DNAJA1, CFAP20, SLC5A5, MFN2, IL1B, DSG3, MIOS, STK17B, RAB9A, ACOT2, VGLL3, METTL5, KANK2, RPF1, MAP4K4, DENND2C, GATM, P2RY14, TLE4, CALML4, DYRK2, MDFI, CDC73, COMMD3, MRRF, ATP13A2, CAPN10, SLC37A2, ANGPTL3, ODC1, TCERG1, ACP5, POLRMT, HERPUD1, LSM2, IL17RC, FKBP9, ABCB10, SLC13A4, RAE1, SIRT5, TMEM41A, SLC6A14, PRPF40A, PRP4K, MICALL1, IL33R, SFTPD, LPCAT2, NOL4L, ATP2B2, TTC39C, MYL12B, ATF2, HNRNPL, TPST2, ALYREF, NATD1, ASPRV1, F2RL2, CCDC71L, DDIT3, LYRM4, ELOVL6, TCEA2, RB1CC1, CHUK, SNTB1, CMIP, HSPA8, PLG, SRP68, TMEM59, CDV3, MAFA, MGAT4B, WDR48, CLEC4E, C9orf78, SERPINC1, EREG, NIFK, GPRC5A, RFC1, BICD2, GMPR, DNAJC13, CA2, UAP1, SEL1L, TPMT, TMEM220, LRRN1, CELA2A, AZGP1, STIM1, VDAC1, SLC20A1, MACC1, BAG6, CPNE8, GTF2E1, FAM13B, TNFAIP8, CTSL, SERPINB4, GPBP1L1, FAM76A, CYLD, UBE4B, GPR34, IL24, DERL1, FAM107B, LATS1, AP2A2, LONRF1, EIF3B, XPO4, PDE6A, FCHO2, TPD52, BUD31, SNW1, DCPS, CERS5, UBE2G2, RPS6KB2, DDX52, FOSB, TUBB6, UBE2L3, SORT1, TMEM147, KRT19, PRKRIP1, SLC7A7, NPTX1, EED, PTBP1, CASKIN2, RAD54L2, TXNRD1, DNAJB13, MAL2, LRP8, SMG9, MAN1C1, OS9, FBXL20, BID, APPL1, CPNE1, SMARCA2, TADA2B, RABGAP1L, ARHGDIB, RASSF5, YWHAB, CORO2A, ARC, ADAM19, ETF1, CCDC85C, TAF1A, RLIG1, ZNF280C, SRP54, CUL4B, SLC19A1, RPS5, ZDHHC2, ACOX1, COPZ2, ECPAS, PCK1, INTS14, PLEKHA8, ARMC5, TRIM65, STON2, NFYB, C10orf88, SAV1, ZC3H12A, EEPD1, SIRT1, SCAF4, SDCBP2, RGP1, ELL2, FNIP1, ATP11B, FAM76B, COPG2, ZC3HAV1, TDP2, SLC26A4, RUFY3, OSBPL9, ETS2, KRT80, TM7SF3, RAB4A, B4GALT5, TEDDM1, PHF13, BACH1, DUSP3, PARL, MRPL39, EIF2B1, PPP1R13B, MAT1A, FUCA2, NACA, RAN, WASHC2C, TMCO1, CCSAP, SLC2A8, F3, SELL, DDR1, CPS1, SERPINB10, ABL2, ANGPTL4, CLEC2B, ADSS2, CUTA, MCM9, CXCR2, CCL11, TSPAN33, ZG16, FAM149A, SERPINE2, PBRM1, C6orf132, SQOR, PCID2, CCDC66, RBMX, MEMO1, SBDS, AFG3L2, USP34, NCKAP1, ATL3, XBP1, NGDN, KLK6, ANXA11, ZNF207, SLCO1A2, REV3L, IGSF6, MMP14, PLEKHG2, NPTN, EHF, POLD3, PDCD6IP, DTWD1, GRB7, HEXA, NAPRT, BCL2L11, BAHD1, CEP83, VOPP1, ITFG1, RELA, DESI2, BNIP2, IL6R, LSM12, PERP, IQCN, NFIB, DEFB103A, FLYWCH1, RFC4, AGO4, PTPN14, APOBEC3G, IL20, CTNS, PHLDA2, PDLIM7, STARD10, MBP, TCF4, TDG, YME1L1, FAR1, PRPS1, RPF2, FADS3, ASAP3, BOK, DPP8, PSAPL1, GRSF1, DDB2, FKBP5, CMPK1, TALDO1, CREB1, VCPKMT, CROT, CCNL2, ALG9, C5AR1, AGBL5, CORO1A, AGAP1, DDX39A, DNAJC8, HAL, CTNNB1, APOH, ZCCHC2, GLTP, PPM1A, AOPEP, MACROH2A1, C4A, SORL1, CDK16, IRAK3, RBM4B, EAF1, ANG, PHGDH, MED20, RFX7, RIC1, CSRNP2, KPNA3, PDAP1, SLC16A1, TBL1X, SRSF10, RIOK3, TTC27, ARIH2, IL17C, FUS, NIPAL1, CARMIL2, GLUD1, ASF1B, CSF3R, MOB3A, LTBP1, CRIM1, H3C7, PLA2G4A, RAD50, SAR1A, RCN2, CAV2, ARSJ, CACNG4, PWWP3A, NUP85, NFE2, SF3B4, STAU1, SH3GLB2, HTR1D, CPAP, TLCD3A, URM1, POLR2B, CCDC117, SHC1, COG7, WDR20, PCSK6, PARP6, ABCA2, PSMA3, BTF3L4, DOCK11, NUTF2, EIF4A1, FOS, ARF3, RPSA, CASP4, RALGAPA1, TSG101, LTA4H, FNIP2, TUBB2B, FAAH2, DGKZ, TMEM50B, BRD2, DICER1, MAP7D1, ORM1, YAP1, RBBP6, NCOA2, BAAT, CDC6, NR4A2, CAB39, CHD2, ARL1, DUSP22, E2F4, PLIN2, ABCC3, CPN1, VAMP5, KANSL3, NELFB, MAP2K3, PPP6R3, TBC1D14, ATL2, TMBIM6, STK40, PAPOLG, SMAD2, USP43, CAPN7, HNRNPA2B1, RABGAP1, TMEM134, YKT6, ETNK2, MARVELD2, RAB30, HMBS, RABGGTB, CREB3, RETREG2, ADAP2, DONSON, HMGCS1, GPR84, SLA, RTP5, APOLD1, WTAP, MORC2, MLLT10, MFAP3L, PUM1, MRPL50, MSI2, IMMP1L, ZNF598, SP4, BAP1, PLLP, EGR1, CUEDC2, H3C1, RBPJ, SPG21, KCTD9, HCK, ELF1, HEBP2, IFRD1, GTF3C5, SAE1, TMEM9B, RPS15A, CALM2, IFNGR1, UBE2E1, ITFG2, CSNK2A2, RRP1B, ZNF623, PHAF1, GET4, RBM17, SESN1, ANKRD35, CLEC7A, CD2AP, HCFC2, RELB, UBE2A, JUP, MAPK14, RAB10, UTP4, IFNGR2, MAFG, ILF3, MFN1, GNB4, CPT2, TNNT2, SERPINB8, RAB5A, CSRP2, PPP2R3C, BNC1, DYNC1LI2, CIZ1, WDR45, SLPI, ALB, MCMBP, ARFGEF2, SPP2, CCSER2, SULT1C4, CDR2, DEFB103B, DAB2, PIM1, EPGN, RBM28, ARFIP2, TEX2, ZFPM1, DAAM1, ZNF302, CCNT2, PALM, SUN2, F5, EIF2B2, THBD, EML4, RAC2, CDC14A, PTGIR, ZFP36, DEPDC7, LLGL1, MAPKAPK2, PPP1R37, HSPA9, FRA10AC1, FAM135A, RTN4, HCLS1, RAP1GAP, FGD2, KPNA4, SH3GLB1, STRADB, PIAS3, AKNA, ST3GAL5, NPM2, TGFA, ZHX2, H3C6, SLC45A4, FOSL2, SLC10A6, EIF2S3, CLK4, RHBDD1, NDE1, NCF1, TSTD2, TNIP1, ASGR1, SEC22C, SLC6A8, OXLD1, GMEB1, SCNN1A, DEF8, PCBP2, BTBD7, TUBB4A, TMED2, SMN2, NIPAL2, DUSP16, SPR, PAH, C11orf68, NFIX, UGCG, ANXA1, OARD1, ERI2, IFITM2, BAG1, TYROBP, GLIPR2, NIT2, ARRB2, SNX6, MMP1, RND1, ATP8A1, JCAD, AP2B1, NUCB1, BNIP3L, ZNF48, PDS5A, HSPA1A, GSTM3, ENTPD3, EGR4, ELK1, POLL, AKAP8, ADI1, KLHL12, MS4A8, ATOSA, HYCC1, NCLN, TTC19, ERLIN1, SLC25A25, COPS3, KYAT3, SAP25, PLEKHF2, CISH, FGA, EIF5, COLEC12, RARG, CAND1, RDX, STK25, S100A2, GAS7, NCAPH2, EXOC6, UBA2, ZFX, CLEC1A, DNAJB12, E2F6, RAP1B, PLPBP, SRSF2, MOB4, COPS5, CAMKK1, CNOT3, POLR2E, CLEC6A, UBP1, CEP250, LUC7L, PAN3, RAD9A, OSBP, SERPINA1, CSNK2A1, MAP2K2, UGDH, RAF1, NDRG1, CDK3, YTHDC1, FERRY3, ELK3, DHX36, IL1A, NBR1, SAMSN1, MIMS2, SEC63, TFAP2B, SERPINB2, HDAC5, CD34, KIAA0232, THOC1, PI4K2A, RPS10, EIF2S1, PHLPP2, LRRFIP2, STAT6, AMY2A, GBP1, ABLIM2, FGD4, AP3B1, PWP2, TYK2, DLAT, DXO, OSBPL1A, FOLR2, ADARB1, PPP1CC, PLEKHM2, RNF122, MTMR12, CDC5L, SPRR3, LRRC25, EFEMP2, C2orf72, CHMP4C, USP12, RAB8A, IFT54, ABCE1, SDHA, LSM14A, ITIH4, TXNDC5, DNAJA4, RMC1, INPP5F, RPL7A, ZNF384, RTL1, TIMM22, PLAT, MTG1, ABI1, USP25, COMMD2, LYZ, C3orf52, AKIRIN2, UEVLD, SLC20A2, ZFYVE9, RIPOR2, GLI3, PIAS1, ZBTB11, USP47, KCNK5, RHOB, ROGDI, PJA2, MTCH1, SOCS1, LPAR5, NSUN5, PDK1, LMO7, GAB1, DHX16, CYP4F3, CLDN1, QKI, C9orf152, YWHAG, FCHSD1, HP, NIPA2, EIF3A, C12orf71, CAVIN3, GTF2E2, CST7, ZDHHC18, PGK1, TRIM11, TOMM6, GGNBP2, RNPC3, MAPKAPK3, RAB22A, CD53, CRMP1, ADGRE3, COQ8B, NCCRP1, C19orf38, ATP5PB, PTK2, TCF7L1, VPS37B, ERBIN, ENDOU, NOL9, CYCS, SIPA1L3, ATP1B3, BAIAP2L1, TSC2, BPNT1, CBLB, FETUB, SARNP, PSME3, GRB2, PI4KA, CHTOP, DHRS4, POLA1, HSPBAP1, KPNA2, IL23A, ZNFX1, ITGB1BP1, SIRT2, HDAC4, GLG1, RASSF7, LEO1, ITGB2, SNF8, ADAM9, FAM110A, PTPN23, BAZ2B, CERS2, NMD3, DLX2, MAP3K3, ATG14, PEMT, RNF34, CHCHD7, ADIPOR1, FLOT1, ZMYND11, SCCPDH, SGPP2, IK, PPP1R2, TMEM214, GRK6, PPM1G, SLC7A5, DET1, ERI3, LAPTM4B, TMCC1, ZFAND2B, ZNF532, HS6ST1, REEP5, CMTR1, MFGE8, SEMA3F, USP9X, METTL9, LAYN, CASP7, CDSN, PDE4D, ADCY2, LRRC8E, MLLT1, WASHC5, PRKAG1, CDK5R1, MARCKSL1, CCNYL1, AKIRIN1, WIZ, LGMN, CUL1, STXBP5, CSNK1G3, SLC9A6, CX3CL1, ARGLU1, S100A16, HNRNPK, LMBR1, DHX32, UBC, H3C8, CCDC149, MARK4, JUN, EPB41L1, PSMB4, LONRF3, CBX5, BTG2, EIF1, HSPH1, ZNF296, KDM5D, HBS1L, EMP1, ALG1, TM2D1, PYGO2, MAEA, ZNF639, CSF2RA, DDX47, RNF13, ZNF655, TERF1, RAB32, SENP2, UFSP2, MTDH, RPS6KB1, OCIAD2, TM4SF1, EIF1AX, CPA2, BEX3, RPAP1, OSBPL2, ST7, HSP90AB1, PAXIP1, ID1, PRC1, TAMALIN, NOP58, DUSP1, CYP24A1, ACAD9, ICAM1, CNOT11, SLTM, ADM, RNF220, MBOAT7, CRACR2A, VARS1, SMN1, RHEB, MORC4, THBS1, UBE2D4, SLC7A1, BRD8, CMYA5, DAZAP2, RAB11FIP5, SYNCRIP, CMTM6, CTNNA1, PHF5A, TESK2, HOOK1, WWC1, HGS, BRD4, CYP7B1, MARCHF3, PGGT1B, KLF13, MR1, TRIP6, OVOL1, HACL2, PSMD12, ACVR2A, RNF168, TUT7, NOP56, ZDHHC17, HSPA4L, STARD3, SRI, NUDCD2, UBE2G1, RNF126, CYP2E1, SMNDC1, SHMT1, NFIA, ADPGK, CLDN17, NAMPT, PIK3CB, PITPNA, XPO7, ZGPAT, CHURC1, HNRNPH1, RHOT2, MYNN, SLC30A9, CA4, C2CD2L, SUZ12, PITPNM3, SCO1, ZNF320, PHTF1, MDFIC, CFL1, SNX7, MYH7B, APOC4, MTMR10, STXBP2, TAF1B, PADI4, MAGED2, MYO5B, PGAM5, WFDC3, PLIN1, SLC31A1, PSMD9, PLAGL2, SPRR1B, MIMS1, PSMA7, PTPN1, DCST1, DGAT2, POGLUT3, PAWR, PLAC8, ARPP19, LMNB2, NKAPD1, IMPA1, GDAP2, RNF125, TRAPPC10, EGR3, TARBP1, STK38L, KPNA1, ENTPD4, SCGB2A2, ACOD1, CLEC4D, MNMIP1, RNF149, DCUN1D1, FGG, CSTA, ILF2, SNRNP200, HACL1, AP4B1, CTRL, B3GNT5, PDLIM5, ZNF18, MBNL1, NONO, CCL20, PPT1, LGALS3, PCYOX1, TIMM44, ANKRD22, SLC38A2, SEMA3C, CHMP4B, CDC20, UBE2E3, MAPKAPK5, KDM6B, PHF3, MOCOS, ATAD2B, ITPKB, YOD1, GPR157, SSH1, AGPAT2, AXIN1, GMIP, CTRB1, SLC1A1, ALKBH3, TCP1, MYCT1, PRKAB1, RNASE4, TUBA1A, AKR1D1, SERPINA4, VARS2, MAPKAP1, GTF2H1, SELE, SNAP29, NXN, DDX56, YPEL5, XXYLT1, ALG10, DHX30, IL6, ARHGEF1, SCYL1, RPP21, CUL4A, HES4, RALGAPA2, SUSD1, NOTCH1, EGR2, C4BPA, SIDT2, RIMS3, ARID5A, EIF5B, HNRNPA3, RASA1, TRPM2, TFPI2, KAZN, TFG, AMMECR1L, RASSF6, TATDN1, R3HDM1, ALDOB, BRD9, STK38, RBM47, GPALPP1, ASB13, POLR2C, CFB, TXLNA, ARHGAP1, PTPRC, MMP25, DUOX1, PTGS2, NGEF, PCGF3, MARK2, MAT2A, LAMP1, JPT2, FBP1, GNB2, SLC36A4, GCNT2, BCLAF1, NSL1, CHAC1, SLC16A5, EFHD2, NARF, GPSM2, NGF, PSMD11, TFRC, B3GALNT1, MAPK9, OTOP3, METTL16, ZMAT2, GINM1, APLP2, ASAP2, SERPINB3, DIO2, HDGF, PAPSS2, H3C4, MIDN, SLC41A1, KTN1, ANO7, PSMG2, TMEM158, ARB2A, ARG1, SETD7, CLPB, STRN3, YBX1, SVIL, IRF8, BTF3, SPAST, PRDM1, TGM1, PCNA, APOB, KCTD15, BMAL1, HSPA1B, CPEB4, EIF4E2, NEK7, PRDM2, GLO1, MMP3, PAK1, PLK3, AGMAT, IVNS1ABP, MCOLN1, RAPGEF5, ELL, ZFP36L1, ISG20, GGA2, KRT16, ENSA, ITGB4, ATF3, CD302, EWSR1, ASRGL1, KNG1, PDLIM2, TECR, TCEAL4, EEA1, TRIM36, TNFAIP6, FAM120A, NMT2, PDCD2, UBTF, PROM2, PRSS27, DAPK1, VPS39, ARL6IP6, DNAJA2, LSM14B, PYGL, IL18RAP, SLC4A11, SERPIND1, HNRNPD, IST1, DTD1, FECH, PHF23, SC5D, CCL2, DAP, STRBP, ISCU, NR2C2, PCGF5, CALM1, PIP4K2C, ABCF2, LBP, CDK7, ZSWIM4, IFITM3, POC1B-GALNT4, NLRC5, KLF16, STX7, CRYL1, DFFA, GTF2F1, TLE3, PSIP1, TM6SF1, STX3, EFS, PHYHIP, FSCN1, GOLGA1, ZNF709, FAM149B1, MTMR14, BBX, PLET1, KYAT1, PTPN2, ANXA9, TMEM39A, CTDSPL2, ATP13A3, TGIF1, GPAT4, CBX1, H3C11, U2AF1, STARD4, CYP26B1, SLC2A4, EIF4G1, OSBPL10, STRN4, MFF, C11orf58, KIAA1328, CXCL16, PRPF38A, MGST1, TRA2A, RASSF3, CPVL, IL1RN, XPC, SRSF5, TEDC2, IRX2, SPTLC2, SPINK9, STX1A, THEM4, HNRNPDL, STIP1, KRT17, RAD21, CHP2, TRIAP1, NELFA, TUBB4B, ZFP36L2, ARIH1, NT5C2, YWHAE, ATF6, SMAP1, PPP1R15A, SERPINA3, RNPS1, CAPZA1, TUBGCP2, MOCS1, IL19, BNIP1, ADCY9, TRPM7, KLHL27, UTP11, UBE2N, NCBP1, HECTD1, SPINK5, RGMA, KDM6A, ANKMY2, EPHB6, UBAP2, ZNF185, OTUB1, STT3B, FXYD3, TOPORS, TGFBI, ATXN2L, LRG1, SHROOM2, HIC2, TFAP2A, ARF4, UBQLN1, DRC1, EGFR, AZIN1, PHLDA1, HP1BP3, ADAM15, KHDRBS1, CXCL2, TMTC3, PPP2R2A, PLEK, VMP1, PEG10, TREM1, DUS1L, SNX5, PRXL2A, SLC25A33, EI24, ACOX2, ZFC3H1, TMEM63B, CCT4, LRATD1, SAMD9L, EIF4G2, DNAJC17, TSLIG3A, KATNA1, FCGR2B, PWP1, TPO, SNRPE, BHMT, INKA2, TET2, MAB21L4, F9, METTL27, CLCC1, BPI, C5orf24, SLC25A23, ST6GALNAC6, AKT2, ELOVL1, ZNF703, CSTF2, ATG13, LARGE2, CFDP1, HSP90AA1, HIRIP3, ARHGEF7, DNASE1L3, LAS1L, CD177, NFKB1, LDHA, MCEMP1, SELPLG, SUCNR1, RIMOC1, LMO4, TRHDE, PKN2, TSLIG3C, C7orf25, ATP12A, SLC66A2, ARPC1B, LOC102724594, ADGRE5, PLA2G1B, PLEKHA3, DTX2, SLC38A3, SERGEF, NUP153, AHNAK2, SLC28A1, PISD, BIRC3, CAMSAP3, RASSF1, RCAN1, ST13, PRMT5, SLC39A14, BLOC1S6, ADCY6, ST7L, IRAK2, ATG5, MYO5A, MORF4L1, GOT1, INTS6, ABCF1, ELF2, RABL2A, TLE5, SMC4, GGA1, ACVR1B, XRN2, FFAR2, AIMP1, PRKCI, ENO1, FABP5, KLHDC2, NARS1, RPL4, BCAS3, KCMF1, STEAP4, ZC3H12C, CLIP2, RBM3, SQSTM1, TEKTL1, CP, BZW1, TF, MON2, C19orf12, NOXO1, TOR1B, SAFB, ALDH3A2, PCDH1, TREML4, FKBP8, CD3G, RAB12, ARHGAP39, APOC3, NUP98, SECTM1, TAF1D, MPV17L, HGD, ATP11A, DAZAP1, SART1, ATE1, DMKN, B4GALNT3, PSMC2, ELAC2, ITGA1, EIF3K, CSTB, THY1, CXCL3, UBE2D3, HIRA, ARMC8, TTC39B, PNISR, TXLNG, MRPL9, PDE1B, HK2, PRRX1, AIF1L, EDN2, UCK2, PRRC2A, MC4R, MRPS23, SCNN1B, RRP15, GCLC, ATXN3, YARS1, TRIT1, CTPS1, INPP5B, PTGES, BCL9, FUBP3, C9, IWS1, BCL11A, SEMA3E, CYP4A11, ZFP1, BCDIN3D, ATP6V1C2, CHIT1, LIN54, PRUNE1, TAF1C, DOT1L, HPX, ORM2, UPF3B, HNRNPUL1, MINDY1, PSMB2, TRAM1, C9orf72, DDX3X, KIF1C, PLEKHA6, ALDH5A1, APOA1, WDR75, DPF2, ACIN1, VEGFA, EEF1A1, NISCH, ATXN10, RNPEPL1, SEPHS1, RNF223, LILRB3, SPRED1, RPS6KA1, NABP1, BCKDK, USP8, GALNT6, EIF4E, LRRC1, LIMA1, H3C12, ZUP1, CALM3, CD48, CXCL1, UXS1, DDX21, HDLBP, MRTFB, ZNF304, BMP1, UBA52, CD163, WWP1, MARVELD3, BCAP29, PRKAA1, SMG5, CSF3, TCHP, ITPRID2, NEDD9, FIP1L1, NDFIP2, YTHDF2, RBM4, ABR, PPP4R1, BPTF, NFKB2, SATB1, HADH, REV1, PNLIP, PRSS22, TOPBP1, RAD1, PPFIA1, SH3GL1, FBXO31, ZNF451, HNRNPA1, HPGD, FBXW11, KIF13A, TUBA1C, AMBP, MAFK, MKRN1, GNA15, TMC8, RAB25, ARPC5, ZRANB2, ISG15, EPN1, MRAS, SPTSSA, MESD, PSAP, C3, NADK, AIFM2, HERC3, NRIP3, PSTK, CLEC16A, PSMA1, SENP5, CSNK1A1, CMA1, DAB2IP, TPM3, RAD23A, LY6E, WAC, DNAJB6, CASP2, NT5C3A, SOCS7, DDX5, PRDX2, ZYX, ZER1, RIPK2, ATP5F1B, TUBA1B, WSB1, SECISBP2, SMG1, KIFC3, SERBP1, ESRP1, FRY, PPM1B, S100A12, LILRA6, HELZ, APOC2, ZNF234, TUBB3, SRRT, PPWD1, NEURL4, FOSL1, MARCHF6, PON2, MED1, CTBP1, PGAP3, WDR26, KITLG, RHBDF2, ANKRD10, GEMIN4, PARP16, AP2A1, MYO1G, SNRNP27, PRR14, ABHD5, PQBP1, OLFM4, TP63, GTPBP2, SLC18B1, UBE2D2, PSMB6, FLII, SPRY4, ITM2B, S100A7, C8B, A2ML1, XPR1, DNAJC12, KBTBD4, MTF2, SMPD1, TPP2, ITSN2, SLC35A3, MTA3, ANKRD50, PFKFB3, SPTY2D1, BLNK, KRT14, UBE2I, DYNLRB1, ZMYND8, EIF4E3, ICAM3, SLC15A1, ANKRD17, TENT2, BACH2, FNBP1L, ZNF506, RCC1, UBE2C, QARS1, FNBP1, RPS24, ARF1, CNNM4, NIP7, AK6, VAPB, CREM, NCOA1, TP53, PDZD2, ABITRAM, RTN3, SLC49A4, GALNT12, MYL6, MYO1E, RSBN1, NECTIN1, FAM219B, SVBP, SNRNP40, LIPM, CGGBP1, FES, AHSG, AMN1, ZNF346, KIFC1, PROSER1, L3MBTL3, LSR, F2, LARP4, COQ10B, SRRD, SCNN1D, UTP25, PKM, DCTN3, GUK1, FGB, RAB11FIP4, SACK1G, ODF2, SNX14, SPOPL, NR4A1, RUFY2, IRAK1, TMED6, MCTP2, FEM1C, KLK5, ATP1B1, PLA2G12A, NAA25

Column: ppat.1005168.s008.xlsx-Sheet1-Unnamed_5
Genes (631): ACADSB, MED22, BMP1, TRIM72, NCOR1, TIPRL, SMARCA4, TRNAU1AP, RMND1, INO80B, NDUFB11, RBM25, HSF2, DLG1, NEK1, RALBP1, MAP3K8, KANSL1L, SUPT20H, RAB38, ANKRD37, FASTKD2, EXOSC1, CDC42, GNPTG, CD244, TINF2, BRME1, DUSP12, RABEPK, MYO18A, TAF1D, PNISR, AVL9, FEM1B, PRKAG1, LMBR1, RPL10, RPL5, LUC7L3, PDLIM7, SOX4, KMT2E, ISCU, NUMA1, DUSP5, SNX17, PSMD6, PPP1R12A, RAB28, DCTN3, SAFB, ERCC5, RLIM, SMIM10, TRA2B, PAK4, FBXO44, FRG1, SGPP1, CTNND1, OSGEPL1, LAMA2, BLOC1S3, FIP1L1, BACC1, FBXW7, ITPA, CCDC112, KMT2D, GRK2, PCDH7, PMS1, CALM2, NLK, SIDT2, MT1E, CHKA, RPL9, PRPF6, KLF6, WASHC3, MAP2K1, SIN3A, GSK3A, LETM2, MED29, SPRED1, PARG, BCAS2, ABHD17B, FAM135A, RASSF10, GPI, FKBP3, SF3B2, SHLD3, SMARCC2, RPL23, BCL2L1, BAMBI, MPEG1, MTRES1, STT3B, TBK1, GABARAPL1, ILKAP, FHOD1, ZCCHC17, RPS7, DALRD3, IK, RSL1D1, MICAL1, RPA3, LGMN, FRY, CADM4, MAPK9, EFNA1, FRAT2, PRRC2A, NDUFB9, EIF2B4, CHD1, VDAC2, RDX, RNF167, KDELR1, CARNMT1, IWS1, ZC3H11A, MRPL43, MYO1C, DARS1, CHMP2A, HECTD1, PPTC7, DYNC1LI2, MYCBP, TINAGL1, ALDH3A2, PAFAH1B2, DYRK2, CTNNB1, NAPG, TRIM13, BBC3, NFIX, PFDN2, TIMM29, ITSN2, PSMD2, GORASP1, S100A11, HPDL, DAGLB, SP100, ITPKC, VAMP2, PSMD12, ERBIN, TRIM62, CTSL, NT5C, TAX1BP1, CITED2, TRIM29, HNRNPM, PGRMC1, JAG1, ZFYVE1, RBM42, CDC20, EIF4G1, PEX26, ABL2, SEC63, RALGAPA1, AP4E1, AHSA1, SHQ1, RGL2, USP38, SACK1F, SNRPA, BBS5, ABTB3, ARHGAP10, HELLS, NIBAN2, STON1, NAALAD2, MED25, FRMD4B, ZMYM3, NDUFS3, ZNF446, MAPKAPK5, MYL6, CNBP, UNC50, EIF4G2, RGP1, FGFR3, CSNK2A1, BTN3A3, DDIAS, ZBTB4, SEC61G, PHF1, AKAP8, RINT1, BABAM1, ECM1, RPL10A, ZNF516, UBA5, RAB3D, TCF20, ZXDC, LIG4, TNNI2, GYG1, WDR46, SPATA21, MCUR1, DSP, RPL18A, HTR2B, SPINT2, MAZ, SRCAP, VRK2, ATP6V1B2, CNOT2, INO80E, PLP2, SPG7, DONSON, TPD52L2, RPAIN, BICRAL, RBM10, ILF2, TRADD, UPF2, PRDX5, ENTPD4, UBR3, PLEKHG6, RAD21, LRRFIP2, G0S2, VAC14, MOB3C, OSGEP, TNXB, PPRC1, AHNAK, PHKG2, MRPL46, ABCF1, FCN1, IRF2, NXF1, DRAM2, PSMB4, NPPC, OSBPL2, IGBP1, MRPS23, RBM4, TMEM14C, MAPK7, NDRG3, HPSE, CYB5A, EMX2, AMFR, QTRT1, BNIP2, SACK1B, CHIT1, ZNF394, AP2M1, LARGE1, RAE1, ZSCAN16, EVA1C, ERBB3, RIOX1, DDX5, LSM14A, TMEM9B, RPS29, DIPK2A, HDAC5, NDUFA8, PREPL, TPM1, CLPP, ARIH2, BET1, NOB1, ARPC5, CPOX, PCDH20, JMJD1C, NAE1, DRC9, KPNA3, MFNG, SIGIRR, COPRS, PSMB10, PGK1, TP53I13, ATP5PD, PPWD1, MGAT5B, TSN, INVS, NDUFA3, MED10, SCO1, NADK2, INTS6, GNB2, HTT, LTN1, PIAS1, MACROD1, PSMA2, FBXL20, RBM12, PRR36, CREBBP, TRAF1, HIC1, ZMIZ2, RPL31, SLC6A8, PLCB3, KITLG, DOCK6, SSRP1, TATDN1, TMBIM6, NOL4L, FANCL, DMAP1, DDX21, LMTK2, SNUPN, GRN, PON2, PURA, LRIG1, ASIC3, IP6K2, PSMC6, SNRPA1, NASP, CPEB2, EIF5B, MAN1C1, KMT2B, WDR6, ENO1, USP34, CYBC1, SPCS1, TNKS, CTTN, RBM39, CCM2L, FOXO1, SLC35H1, LOC102723553, TEAD3, FZD1, CDK16, XPR1, ROPN1L, GPX4, GGNBP2, MINDY3, AKIRIN2, CCT6A, TRAPPC5, ZKSCAN1, C6orf62, ZNF302, MAP1B, EWSR1, THAP4, RPS20, UQCC4, MCRS1, MRPL24, TIMM17B, COA7, NIFK, BNC2, ATP1B3, ATP6V0D1, EIF2S2, EZH2, RPS6, ACTR1A, CHORDC1, NOP56, DNAJB6, DPYD, ERGIC3, SMIM11, LRCH3, NKAPL, PPP6C, SKIC2, HPS6, NDUFAF1, SLC4A11, MT2A, ILF3, SLC35E4, RPS3, NCAPH2, DCAF6, TRIM2, MRPL22, TXNIP, LANCL2, SELENOW, ARPC1A, LCMT2, SRSF4, NEU3, BAZ1A, MRPL14, NTAN1, CBX3, PRPF38A, G3BP1, RPL17, STX16, MRPL40, SMG8, MCMBP, FOSL2, FKBP2, NUDC, DUS3L, L1TD1, PSMC5, OSBPL9, COMMD3, ANKRD17, PCED1A, STX10, TMBIM4, KPNA2, MAF1, ZBTB14, ZFYVE9, CD9, ARHGEF33, C2orf42, TJP2, NUTF2, SAP30, ANKS3, ERCC3, PTPN9, RPS14, NCOA6, ULK3, NR2C2, FLOT2, APBB3, USF1, MKNK2, PPP2R5E, SUGT1, VARS2, AKAP10, ZBTB35, ZSWIM9, GAS1, SNAPC2, UBA52, PCIF1, CAPN10, GAPDH, RBM14, ZBTB16, ACTN4, P2RY1, ACSS1, HTATIP2, DNASE1L1, NPEPPS, HUS1, WAPL, TSPYL1, PML, EYA3, JCAD, ATRIP, RPS2, TMCO6, AIFM1, QDPR, TRIM17, C17orf75, PCDH1, RPS15A, BAIAP3, JAGN1, RPL35, EIF2AK3, HNRNPA3, PRKCSH, PAN3, SEC11A, SV2C, BRCC3, PIK3R1, ZZEF1, ARID5B, NCOA2, CCDC186, NUP107, STAT6, MYLIP, BCAP29, FAM76A, THRA, PPP1R37, NEDD1, DCAF1, TRIP10, RGMB, SLC35A5, RTN4, RAF1, SLC75A1, SHB, RNF40, SESN1, ZFP64, AMOTL1, DNAJA3, CTDNEP1, RPS6KB2, STOM, ZFAND5, LRBA, ETF1, RBM5, NR1D2, REV3L, MRPS26, RBBP7, SAC3D1, ANXA5, PKP1, RAB18, REEP4, C18orf21, DZIP1, VPS13C, PEX5, EIF3C, TCP11L1, SAP30BP, RPP21, CRTC2, DNAJB12, LGALS3, RENBP, SFSWAP, DDX41, LMAN2, DRG1, ATP6AP1, ZBTB44, SMCHD1, EPC2, DPY30, ARHGEF1, U2SURP, YWHAB, NOL7, GNS, ACTR3B, ARHGAP5, PRKCD, JPT2, PPP1R35, CLK1, NAGPA, TIPIN, RPL22L1, EEF1AKMT2, ACTR3C, SLC9D1, TP53RK, FBXO38, ITGA3, ABCB6, CCDC59, SSH1, MRPL32, ZFAND6, ZMYND11, PSMA1, ATAT1, CHMP4C, EPHB6, GNAI1, CXCL16, SRSF9, RIC1, NR1D1, MYO6, KDM7A, UBALD2, MACIR, COPZ2
